Paper: PMC10835465 (part 2 of 6)
Source: Rummagene, which extracts columns of genes from supplementary tables. Genes are given as human symbols even where the study used another organism, and not in the table's order.

Column: mmc6.xlsx-Cluster12-gene
Genes (374): ACTB, ADA2, ADAP2, ADGRE2, ADGRE5, ADISSP, AHR, AIF1, ALDH2, ALDOA, ALOX5, ANXA2, ANXA5, AOAH, AP1S2, AP2S1, APLP2, APOBEC3A, ARAP1, ARHGAP26, ARPC1B, ARPC3, ARPC5, ARRB1, ARRB2, ASAH1, ASGR1, ATG3, ATP5F1E, ATP6V0B, ATP6V0C, ATP6V0D1, ATP6V1B2, ATP6V1F, BACH1, BID, BLVRA, BLVRB, BNIP3L, BRI3, C19orf38, C1orf162, C5AR1, C9orf72, CALHM6, CALM2, CAMK1, CAPG, CAPZA2, CARD16, CASP1, CCDC88A, CCR1, CD14, CD1D, CD300E, CD302, CD33, CD36, CD4, CD63, CD68, CD74, CD86, CD93, CEBPA, CEBPB, CEBPD, CFD, CFP, CHN2, CHST15, CIITA, CIMAP1B, CLEC10A, CLEC12A, CLEC4A, CLEC7A, CLTA, CNPY3, COMT, COTL1, CPPED1, CPVL, CRTAP, CSF1R, CSF3R, CST3, CSTA, CSTB, CTNNA1, CTSB, CTSD, CTSH, CTSS, CTSZ, CYBA, CYBB, CYFIP1, CYRIA, DAPK1, DENND1A, DMXL2, DOCK5, DOK2, DPYD, DPYSL2, DUSP1, DUSP6, EHBP1L1, EIF4A1, EIF4EBP1, EMILIN2, ENTPD1, EPB41L3, ETS2, ETV6, EVI5, F13A1, FBP1, FCER1G, FCGR2A, FCGRT, FCN1, FGD2, FGD4, FGL2, FGR, FKBP1A, FOS, FPR1, FTH1, FTL, GAB2, GABARAP, GAPDH, GAS7, GCA, GLUL, GNAI2, GNAQ, GNB2, GNG5, GNS, GPBAR1, GPX1, GPX4, GRB2, GRINA, GRK3, GRN, GSTO1, GSTP1, H3-3A, HCK, HLA-DMA, HLA-DMB, HLA-DPA1, HLA-DPB1, HLA-DQB1, HLA-DRA, HLA-DRB1, HLA-DRB5, HMOX1, HNMT, HSBP1, IER3, IER5, IFI30, IFITM3, IFNGR1, IFNGR2, IGSF6, IL13RA1, IL17RA, IRAK3, IRF5, ITGAX, JAK2, JAML, JDP2, JUNB, KCTD12, KIAA0930, KLF10, LACTB, LAMTOR4, LAP3, LCP1, LGALS1, LGALS2, LGALS3, LGALS9, LILRA1, LILRA2, LILRA5, LILRB1, LILRB2, LILRB3, LILRB4, LIPA, LMO2, LRMDA, LRP1, LRRC25, LST1, LTA4H, LTBR, LY86, LYN, LYST, LYZ, MACROH2A1, MAFB, MAN2B1, MAP3K3, MARCKS, MARCO, MCTP1, MED13L, MEFV, MGAT1, MNDA, MPEG1, MS4A6A, MS4A7, MYO1F, NAAA, NAGK, NAIP, NAMPT, NCF1, NCF2, NCOA4, NFAM1, NFKBIA, NINJ1, NOTCH2, NPC2, NUDT16, NUMB, NUP214, OAZ1, OAZ2, OGFRL1, P2RY13, PAK1, PDK4, PEA15, PECAM1, PGD, PGLS, PID1, PIK3AP1, PILRA, PLAUR, PLBD1, PLEKHO1, PLSCR1, PLXDC2, PLXNB2, PLXNC1, POU2F2, PPT1, PRAM1, PRELID1, PRKCD, PRMT2IP, PSAP, PSME2, PTAFR, PTPRE, PYCARD, QKI, RAB10, RAB11FIP1, RAB31, RAB32, RAC1, RASSF2, RASSF4, RBM47, RHOA, RHOB, RHOG, RHOQ, RILPL2, RNASEK, RNASET2, RNF130, RNF149, RNH1, RTN1, RXRA, S100A10, S100A11, S100A4, S100A6, S100A8, S100A9, SAMHD1, SASH1, SAT1, SCIMP, SCLT1, SDCBP, SEC11A, SECTM1, SERP1, SERPINA1, SH2B3, SH3BGRL3, SH3BP2, SHTN1, SIRPA, SLC11A1, SLC15A3, SLC25A5, SLC43A2, SLC7A7, SLC8A1, SMCO4, SNX10, SOD2, SPI1, SRGN, STAB1, STX11, STXBP2, SULF2, SYK, TALDO1, TBC1D8, TBXAS1, TCF7L2, TGFBI, THEMIS2, TIMP1, TIMP2, TKT, TLR4, TMEM176A, TMEM176B, TNFAIP2, TNFRSF1B, TNFSF10, TNFSF13, TNFSF13B, TPI1, TPP1, TSPO, TTC7A, TTYH3, TYMP, TYROBP, UBE2E2, VAMP5, VAMP8, VASP, VCAN, VIM, VMP1, VSIR, WARS1, YBX1, YBX3, ZEB2, ZFP36, ZFP36L1, ZMIZ1, ZNF106, ZNF385A, ZSWIM6, ZYX

Column: mmc6.xlsx-Cluster13-gene
Genes (31): CCL5, CD2, CD3D, CD3E, CD3G, CD40LG, CD52, CD6, CRIP1, CXCR3, GBP5, GIMAP7, GZMA, GZMH, GZMK, HOPX, IL32, IL7R, ITGB1, ITM2A, KLRB1, KLRG1, LIME1, LYAR, MAF, NCOR2, PLAAT4, RORA, RPL36A, RPS29, SYNE2

Column: mmc6.xlsx-Cluster14-gene
Genes (467): ABHD5, ACAP2, ACSL1, ACSL4, ACTR2, ADA2, AGFG1, AGO4, AGTPBP1, AGTRAP, AIF1, ALDH1A1, ALDH2, ALDOA, ALOX5, ANPEP, ANXA2, ANXA5, AP1S2, AP2S1, AP5B1, APAF1, APLP2, APOBR, AQP9, ARAP1, ARHGAP24, ARHGAP26, ARID3A, ARPC1B, ARPC4, ARPC5, ARRB2, ASAH1, ASAP1, ASGR1, ATG7, ATP11A, ATP5F1E, ATP5MJ, ATP6V0B, ATP6V0C, ATP6V0D1, ATP6V1A, ATP6V1B2, BACH1, BASP1, BAZ2B, BCL6, BLVRB, BNIP3L, BRI3, BST1, C19orf38, C1orf162, C5AR1, C9orf72, CAMKK2, CAPG, CARD16, CARS2, CASP1, CAST, CCDC69, CCDC88A, CCNY, CCPG1, CCR1, CCR2, CD14, CD163, CD300E, CD300LF, CD302, CD33, CD36, CD44, CD68, CD86, CD93, CDA, CDC42EP3, CEBPB, CEBPD, CES1, CFD, CFP, CHP1, CHST15, CKAP4, CLEC12A, CLEC4A, CLEC4E, CLEC7A, CMIP, CNPY3, COMT, COTL1, CPD, CPPED1, CPVL, CR1, CREB5, CREG1, CRISPLD2, CRTAP, CSF2RA, CSF3R, CST3, CSTA, CTSA, CTSB, CTSD, CTSH, CTSS, CTSZ, CUX1, CYBB, CYP1B1, CYP27A1, DAPK1, DENND1A, DIAPH2, DICER1, DMXL2, DOCK5, DOCK8, DOK3, DPYD, DUSP1, DUSP6, DYSF, EHBP1L1, EIF4A1, ELOB, EMILIN2, ENTPD1, EVI2A, EVI2B, EVI5, F5, FAM120A, FAR1, FBXL5, FCER1G, FCGR2A, FCGRT, FCN1, FES, FGD4, FGL2, FGR, FKBP15, FKBP1A, FNDC3B, FOLR3, FOS, FOSL2, FPR1, FRAT2, FRY, FTH1, FTL, GAA, GAB2, GABARAP, GAPDH, GAS7, GASK1B, GCA, GLIPR1, GLIPR2, GLRX, GLT1D1, GLUL, GNAI2, GNAQ, GNS, GPAT3, GPCPD1, GPX1, GRB2, GRINA, GRK2, GRN, GSTP1, H3-3A, HCK, HEBP2, HIF1A, HIPK3, HK3, HMGB2, HNMT, HOMER3, HRH2, HSPA1A, IER3, IFI30, IFNGR2, IGSF6, IL13RA1, IL17RA, IL6R, IQGAP1, IRAK3, IRS2, ITGAM, ITGB2, JAML, JARID2, KCNE3, KCTD12, KIAA0930, KIF13A, KYNU, LACTB, LAMTOR1, LAMTOR4, LAT2, LCP1, LGALS1, LGALS3, LILRA2, LILRA5, LILRB2, LILRB3, LMNB1, LMO2, LPGAT1, LRMDA, LRP1, LRRC25, LRRFIP1, LRRK2, LST1, LTA4H, LTB4R, LY86, LYN, LYST, LYZ, MACROH2A1, MAML3, MAN2B1, MAP3K1, MAP3K3, MAP4K4, MAPK14, MARCKS, MCEMP1, MCL1, MCTP1, MED13L, MEFV, MEGF9, METTL9, MGST1, MIS18BP1, MNDA, MPEG1, MPP1, MPP7, MS4A6A, MSRB1, MT-ND1, MT-ND2, MTMR3, MXD1, MYADM, MYO1F, MYO9B, NACC2, NADK, NAGK, NAIP, NAMPT, NBEAL2, NCF1, NCF2, NCF4, NCOA4, NFAM1, NFE2, NICOL1, NINJ1, NLRP12, NOTCH2, NPC2, NRG1, NUMB, NUP214, OAZ1, OGFRL1, OSBPL11, OSCAR, P2RY13, PADI4, PAK1, PDXK, PECAM1, PELI2, PGD, PGLS, PHF21A, PICALM, PILRA, PKM, PLAUR, PLBD1, PLCB1, PLCB2, PLEC, PLEKHO1, PLSCR1, PLXDC2, PLXNB2, PLXNC1, POLE4, POU2F2, PPT1, PRAM1, PRKACA, PRKAG2, PRKCD, PSAP, PTAFR, PTPRE, PYCARD, PYGL, QKI, QPCT, QSOX1, RAB11FIP1, RAB27A, RAB31, RAB32, RAB3D, RAB5IF, RAC1, RASSF2, RASSF4, RBM47, RBP7, RETN, RGS18, RGS2, RHOG, RILPL2, RNASE2, RNASE6, RNASEK, RNF130, RNF144B, RNF149, RNF24, ROGDI, RTN3, RXRA, S100A10, S100A11, S100A12, S100A4, S100A6, S100A8, S100A9, S100Z, SAMHD1, SAT1, SAT2, SBF2, SCPEP1, SDCBP, SERP1, SERPINA1, SERPINB1, SGK1, SHTN1, SIPA1L1, SIRPA, SIRPB1, SIRPB2, SKAP2, SLC11A1, SLC16A3, SLC24A4, SLC25A37, SLC2A3, SLC43A2, SLC7A7, SLC8A1, SLCO3A1, SMARCD3, SNX10, SNX27, SOD2, SOX4, SPECC1, SPG21, SPI1, SPTLC2, SRGN, STAB1, STEAP4, STX11, STXBP2, SULF2, SULT1A1, SYK, TALDO1, TBXAS1, TCIRG1, TET2, TFEC, TGFBI, THBS1, THEMIS2, TIMP2, TKT, TLR2, TLR4, TLR8, TMEM154, TMEM167A, TMEM170B, TMEM176A, TMEM176B, TMTC2, TNFAIP2, TNFRSF1B, TNFSF10, TNFSF13, TNFSF13B, TNRC18, TNS3, TOM1, TPP1, TRAPPC5, TREM1, TRPS1, TSPO, TTC7A, TYMP, TYROBP, UBE2D1, UBXN11, USP15, USP3, VASP, VCAN, VIM, VMP1, VNN2, VSIR, VSTM1, WASHC4, WDFY3, WSB1, ZDHHC7, ZEB2, ZFAND5, ZNF106, ZNF385A, ZNF467, ZNF516, ZSWIM6, ZYX

Column: mmc6.xlsx-Cluster15-gene
Genes (138): ACP5, ADAM19, ADAM28, ADK, AFF3, AIM2, ANGPTL1, ARHGAP24, ARID5B, ATP2B1, BANK1, BASP1, BCAS4, BCL11A, BIRC3, BLK, BLNK, CCDC50, CD180, CD19, CD22, CD24, CD37, CD40, CD52, CD74, CD79A, CD79B, CD82, CDK14, CHCHD10, CHD7, CHPT1, CIITA, COBLL1, COCH, COL4A4, CPNE5, CR1, CRIP1, CRIP2, CXXC5, DAAM1, DDAH2, DENND5B, EAF2, EBF1, EZR, FCHSD2, FCMR, FCRL1, FCRLA, GAPT, GNG7, GRAMD1C, HIPK2, HLA-DMA, HLA-DMB, HLA-DOB, HLA-DPA1, HLA-DPB1, HLA-DQA1, HLA-DQA2, HLA-DQB1, HLA-DRA, HLA-DRB1, HLA-DRB5, HVCN1, ID3, IFT57, IRF8, ISCU, ITGB1, JCHAIN, JUN, KYNU, LTB, LY86, LYPLAL1, MARCKS, MBD4, MEF2C, MS4A1, MTSS1, NCOA3, NIBAN3, ODC1, OSBPL10, P2RY10, PARP1, PAX5, PDE4D, PDLIM1, PHTF2, PLCG2, PLEKHF2, PNOC, POU2AF1, PRKCB, PTPN6, QRSL1, RALGPS2, RHEX, RPS11, SCIMP, SEL1L3, SEMA4B, SETBP1, SMARCB1, SMC6, SNX2, SNX22, SNX3, SP140, SPIB, SSPN, STRBP, SWAP70, SYNGR2, SYPL1, TAGLN2, TBC1D9, TCF4, TEX9, TLR10, TMEM154, TMEM156, TNFRSF13B, TNFRSF13C, TRIO, TSC22D3, TSPAN3, TTN, UBE2J1, UVRAG, VOPP1, VPREB3, WDFY4

Column: mmc6.xlsx-Cluster16-gene
Genes (245): ACP5, ADAM19, ADAM28, ADK, AFF3, AIM2, ALOX5, ANGPTL1, ANKRD44, ARHGAP15, ARHGAP17, ARHGAP24, ARID1B, ARID5B, ATOSA, ATP2A3, AUTS2, BACE2, BACH2, BANK1, BASP1, BCAS4, BCL11A, BCL2, BCL7A, BIRC3, BLK, BLNK, BMP2K, BTG2, BTK, BTLA, C12orf42, CAMK1D, CAMK2D, CCDC50, CCSER1, CD180, CD19, CD1C, CD22, CD24, CD37, CD40, CD72, CD74, CD79A, CD79B, CD82, CD83, CDK14, CHD7, CHPT1, CIITA, CLEC17A, CLMB, CNR2, COBLL1, COL19A1, CPED1, CPNE5, CSGALNACT1, CXCR4, CXCR5, CXXC5, CYB561A3, DAPP1, DENND5B, DIPK1A, DMXL1, DNAJC10, E2F5, EAF2, EBF1, ELOVL5, EZR, FAM3C, FCER2, FCGR2B, FCHSD2, FCMR, FCRL1, FCRL2, FCRL3, FCRL5, FCRLA, FGD2, FOXP1, FUT8, GAPT, GGA2, GNG7, GPM6A, HDAC9, HLA-DMA, HLA-DMB, HLA-DOA, HLA-DOB, HLA-DPA1, HLA-DPB1, HLA-DQA1, HLA-DQA2, HLA-DQB1, HLA-DRA, HLA-DRB1, HLA-DRB5, HVCN1, IFT57, IKZF3, IL7, IMMP2L, IRAG2, IRF8, ITM2C, ITPR1, ITSN2, JAZF1, JCHAIN, JUN, KCNQ5, KHDRBS2, KIAA0040, KLHL14, KMO, LMBRD1, LTB, LY86, LYN, MAP3K1, MBD4, MEF2A, MEF2C, MGAT5, MICAL3, MS4A1, MTSS1, MZB1, NCF1, NCOA3, NIBAN3, ODC1, ORAI2, OSBPL10, P2RX5, P2RY10, PARP1, PARP15, PAWR, PAX5, PCDH9, PDE4B, PDE7A, PDLIM1, PHKB, PHTF2, PIKFYVE, PIP5K1B, PKIG, PLCG2, PLD4, PLEKHA2, PLEKHF2, PLEKHG1, PLPP5, PNOC, POU2AF1, POU2F2, PPM1K, PPP1R14A, PPP3CA, PRDM2, PRKCB, PRKCE, PTPN1, PTPRK, PXK, QRSL1, RAB30, RALGPS2, RASGRP3, RB1, REL, RERE, RHEX, RHOH, RIPOR2, RRAS2, RUBCNL, SEL1L3, SEMA4B, SETBP1, SIPA1L1, SIPA1L3, SLC9A7, SMARCB1, SMC6, SMCHD1, SMIM14, SNX2, SNX25, SNX29, SNX3, SNX9, SP100, SP140, SPIB, ST6GAL1, STAP1, STRBP, STX7, SWAP70, SYK, SYNGR2, SYPL1, TBC1D22A, TBC1D5, TBC1D9, TCF4, TCL1A, TLR10, TMEM131, TMEM131L, TMEM154, TMEM156, TNFRSF13B, TNFRSF13C, TPD52, TRAF5, TRAK1, TRIO, TSPAN3, TTN, UBE2E2, USP6NL, UVRAG, VAV3, VOPP1, VPREB3, WASHC4, WDFY4, ZBTB20, ZCCHC7, ZDHHC21, ZHX2, ZNF107

Column: mmc6.xlsx-Cluster17-gene
Genes (50): AQP3, ARID5B, BCL11B, BIRC3, C12orf57, CAMK4, CASK, CCR4, CD27, CD28, CD3D, CD3E, CD3G, CTLA4, EEIG1, EPB41, ETS1, FOXP3, GBP5, GLCCI1, HPGD, ID3, IKZF2, IL2RA, IL32, ISG20, LDHB, LEF1, LIME1, LTB, MAL, NCOR2, PBXIP1, PIK3IP1, PLCL1, RCAN3, RGCC, RTKN2, SELL, SESN3, SKAP1, SLFN5, SPOCK2, STAM, TBC1D4, THEM4, TIGIT, TOX, TTC39C, TTN

Column: mmc6.xlsx-Cluster18-gene
Genes (53): A2M, ALOX5AP, AQP3, ARL4C, CBLB, CCL5, CD3D, CD3E, CD69, CD96, CST7, CTSW, CXCR6, DPP4, DUSP2, EOMES, ERN1, FKBP11, GBP5, GPR171, GPR65, GZMA, GZMK, GZMM, HCST, IL12RB2, IL18R1, IL18RAP, IL32, IL7R, KLRB1, KLRC1, KLRG1, LAG3, LYAR, MATK, MYBL1, NCR3, ODF2L, PARP8, PDCD4, PHACTR2, PRDM1, PZP, RORA, SH2D2A, SLC4A10, SPOCK2, SYNE2, SYTL2, TC2N, ZBTB16, ZFP36L2

Column: mmc6.xlsx-Cluster19-Unnamed_0
Genes (571): AAK1, ABCC1, ABI1, ACBD6, ACYP2, ADAM10, ADD3, AEBP2, AFF1, AFG2A, AGPAT4, AHCTF1, AHNAK2, AKAP13, AKT3, ALG13, AMBRA1, AMMECR1, ANKH, ANKIB1, ANKRD10, ANKRD11, ANKRD12, ANKRD17, ANKRD28, ANKRD36, ANKRD36B, ANKRD36C, AP3B1, APBB1IP, ARB2A, ARFGEF1, ARHGAP12, ARHGAP25, ARHGEF1, ARHGEF7, ARID2, ARID4B, ARIH1, ARL15, ASCC3, ASH1L, ATAD2B, ATE1, ATF6, ATF7IP, ATM, ATP10A, ATP11B, ATP8A1, ATP9B, ATR, ATRX, ATXN1, ATXN7, ATXN7L1, AUH, AVL9, B4GALT1, BABAM2, BBS9, BBX, BCAS3, BCR, BICRAL, BIRC6, BLTP1, BMAL1, BPTF, BRAF, BRD10, BRWD1, BRWD3, BTBD9, BTN3A1, C2CD5, CAMKMT, CASP8, CBFA2T2, CCDC88C, CCDC91, CCNL1, CCNT2, CCSER2, CD47, CDC42SE2, CDK13, CDK17, CDK6, CDKAL1, CDR2, CDYL, CELF2, CENPC, CEP350, CEP85L, CEP95, CERS6, CHD1, CHD2, CHD6, CHIC2, CLASP1, CLASP2, CLIP4, CLSTN1, CNOT2, CNOT4, CNOT6L, CNST, COG5, COMMD10, CPQ, CPSF6, CREBBP, CRTC3, CTNNB1, CUL3, CUL4A, CUL5, CYFIP2, CYLD, CYTH1, DCAF5, DDHD1, DDX17, DDX6, DENND1B, DENND4A, DENND4C, DENND6A, DGCR2, DIAPH1, DIDO1, DIP2B, DIS3L2, DLG1, DMTF1, DNAJB14, DNAJC11, DOCK10, DOCK11, DOCK9, DTNB, DYM, DYRK1A, ECT2, EHBP1, EHMT1, EIF4E3, EIF4G3, ELMO1, ELP4, EMB, EML4, ENTPD4, EPC1, EPC2, EPS15, ERBIN, ERC1, ESYT2, ETNK1, EXOC2, EXOC4, EXOC6B, FAF1, FAM120B, FARS2, FBXL17, FBXL20, FBXL4, FBXO11, FBXO33, FBXW4, FKBP5, FLI1, FNBP1, FNDC3A, FOXJ3, FOXK1, FOXN3, FRYL, FTO, FYB1, GAB3, GALNT10, GATAD2B, GBF1, GIGYF2, GLG1, GLS, GMDS, GOLGA4, GPATCH8, GPHN, GPRIN3, GRAP2, HDAC4, HECA, HELB, HELZ, HERC1, HERC2, HERC3, HERC4, HIPK1, HIVEP2, HIVEP3, HUWE1, IGF1R, IKZF1, IL10RA, INPP4A, INPP5D, INVS, ITCH, ITFG1, ITGA4, ITGB3, ITPKB, ITPR2, JMJD1C, KANSL1, KAT2B, KAT6A, KAT6B, KDM3A, KDM4C, KDM5A, KDM6A, KDM7A, KIAA1328, KIFAP3, KLF12, KMT2A, KMT2E, LARP4B, LCOR, LCORL, LCP2, LDLRAD4, LMBR1, LNPEP, LONP2, LPP, LRBA, LRCH3, MAN1A2, MAN2A1, MAP2K4, MAP2K5, MAP3K4, MAP4K5, MAPK1, MAPK8, MAPKAP1, MARK3, MBD5, MBNL1, MBNL2, MCM9, MCPH1, MCUB, MDFIC, MECP2, MED13, MED27, METTL15, MFSD6, MGAT4A, MKLN1, MLLT10, MNAT1, MON2, MRTFA, MSI2, MSL2, MT-ATP8, MT-CO1, MT-ND4L, MT-ND5, MT-ND6, MTR, MTREX, MYCBP2, MYH9, MYO9A, N4BP2L2, NAA16, NAP1L4, NBAS, NCOA1, NCOA2, NCOA7, NCOR1, NEK7, NFAT5, NFATC3, NFKB1, NIBAN1, NIPBL, NKTR, NLRC3, NLRC5, NLRP11, NPEPPS, NR2C2, NR3C1, NR3C2, NRF1, NSMCE2, NUP153, NUP210, NUP98, OGA, OGT, OPA1, OSBPL3, P2RY8, PAN3, PARP4, PATJ, PBX3, PCCA, PCGF5, PCM1, PCNX1, PCNX2, PCNX4, PDS5A, PDS5B, PDSS2, PHC3, PHF3, PHIP, PI4KA, PIAS1, PIBF1, PIK3C3, PIK3CA, PIK3CD, PIK3R1, PIK3R5, PLCL2, PLEKHA1, POU2F1, PPM1B, PPP1R12A, PPP1R16B, PPP3CC, PPP6R3, PRG3, PRKACB, PRKCQ, PRKX, PRRC2B, PRRC2C, PSME4, PSPC1, PTBP2, PTGDR2, PTPRC, PUM1, PUM2, QTMAN, R3HCC1L, R3HDM1, R3HDM2, RABGAP1L, RAD51B, RALGAPA1, RALGAPA2, RALGAPB, RANBP9, RAP1GDS1, RAPGEF1, RASA1, RASGRP1, RB1CC1, RBL2, RBM33, RBMS1, RC3H1, RC3H2, RELCH, REPS1, RESF1, RFTN1, RFX3, RFX7, RICTOR, RNF111, RNF144A, RNF19A, RNF216, RNF38, RNGTT, RPS6KA3, RPS6KA5, RPS6KC1, RPTOR, RSF1, RSRP1, RUNX1, SACM1L, SCAF8, SCAPER, SCFD2, SCML4, SEC24B, SEMA4D, SENP6, SENP7, SETD2, SETD5, SF3B1, SFI1, SFMBT2, SGMS1, SH3KBP1, SIDT1, SLAMF6, SLC16A7, SLC20A1, SLC25A26, SLC30A7, SLC38A1, SLC39A11, SLC4A7, SLC9A9, SLMAP, SMAD2, SMAD3, SMARCA2, SMARCC1, SMG1, SMG6, SMYD3, SND1, SNRK, SNTB1, SNX13, SNX14, SORL1, SOS1, SP4, SPPL3, SPTAN1, SPTBN1, SRPK2, SRSF11, ST3GAL1, STAG1, STAG2, STAT5B, STIM1, STIM2, STK38, STK4, STRN3, STT3B, STX8, STXBP5, SUCLG2, SUMF1, SUPT3H, SYNRG, TAB2, TAF3, TAFA1, TAOK3, TASOR, TASOR2, TBCK, TBL1X, TBL1XR1, TCF12, TENT2, TGFBR1, TGFBR2, THADA, TLR2, TMC8, TMCC1, TMEM181, TMEM245, TMEM63A, TMEM65, TNFAIP3, TNFAIP8, TNIK, TNKS, TNKS2, TNRC6A, TNRC6B, TNRC6C, TOX2, TPK1, TPP2, TRANK1, TRAPPC9, TRERF1, TRIM33, TRIP12, TRPC4AP, TRPM7, TTC17, TTC39B, TULP4, TUT4, TYW1, UBAC2, UBE2H, UBE3C, UBR1, UBR2, UBR3, UBR5, UHRF2, ULK4, UMAD1, USP24, USP25, USP32, USP34, USP47, USP9X, USP9Y, UTY, VPS13A, VPS13B, VPS13C, VPS13D, VPS53, VPS8, VTI1A, VWA8, WDPCP, WDR33, WDR7, WDR70, WIPF1, WNK1, WWOX, WWP1, XKR6, XPO6, XPR1, XRN1, XYLT1, YAF2, YLPM1, ZBTB25, ZC3HAV1, ZDHHC20, ZEB1, ZMYM2, ZMYND8, ZNF148, ZNF292, ZNF407, ZNF609, ZNF638, ZNF644, ZNF708, ZNF800, ZNF831, ZNRF2, ZZEF1, ZZZ3

Column: mmc6.xlsx-Cluster19-gene
Genes (781): AAK1, ABCC1, ABI1, ABLIM1, ACBD6, ACYP2, ADAM10, ADD3, ADGRG1, ADK, AEBP2, AFF1, AFG2A, AGPAT4, AGTPBP1, AHCTF1, AHNAK, AKAP13, AKNA, AKT3, ALG13, AMBRA1, AMMECR1, ANK3, ANKH, ANKIB1, ANKRD10, ANKRD11, ANKRD12, ANKRD17, ANKRD28, ANKRD36, ANKRD36B, ANKRD36C, ANKRD44, AOAH, AP3B1, APBA2, APBB1IP, APMAP, ARAP2, ARB2A, ARFGEF1, ARHGAP12, ARHGAP15, ARHGAP25, ARHGAP26, ARHGEF1, ARHGEF3, ARHGEF7, ARID1B, ARID2, ARID4B, ARID5B, ARIH1, ARL15, ASCC3, ASH1L, ATAD2B, ATE1, ATF6, ATF7IP, ATM, ATOSA, ATP10A, ATP11B, ATP2A3, ATP2B4, ATP8A1, ATP9B, ATR, ATRX, ATXN1, ATXN7, ATXN7L1, AUH, AUTS2, AVL9, B4GALT1, BABAM2, BACH2, BBS9, BBX, BCAS3, BCL11B, BCL2, BCR, BICRAL, BIRC6, BLTP1, BMAL1, BPTF, BRAF, BRD10, BRWD1, BRWD3, BTBD9, BTN3A1, C1orf21, C2CD5, CAMK1D, CAMK2D, CAMK4, CAMKMT, CARD11, CASK, CASP8, CBFA2T2, CBLB, CCDC88C, CCDC91, CCND3, CCNL1, CCNT2, CCSER2, CD226, CD247, CD28, CD47, CD6, CD96, CDC14A, CDC42SE2, CDK13, CDK17, CDK6, CDKAL1, CDR2, CDYL, CELF2, CEMIP2, CENPC, CEP350, CEP78, CEP85L, CEP95, CERS6, CHD1, CHD2, CHD6, CHIC2, CHST11, CLASP1, CLASP2, CLEC2D, CLIP4, CLSTN1, CMIP, CNOT2, CNOT4, CNOT6L, CNST, COG5, COMMD10, COP1, CPQ, CPSF6, CREBBP, CRTC3, CSGALNACT1, CTNNB1, CUL3, CUL4A, CUL5, CYFIP2, CYLD, CYRIB, CYTH1, CYTIP, DCAF5, DDHD1, DDX17, DDX6, DENND1B, DENND4A, DENND4C, DENND6A, DGCR2, DGKA, DGKD, DIAPH1, DIDO1, DIP2A, DIP2B, DIPK1A, DIS3L2, DLG1, DMTF1, DNAJB14, DNAJC1, DOCK10, DOCK11, DOCK2, DOCK8, DOCK9, DPYD, DTNB, DYM, DYRK1A, EHBP1, EHMT1, EIF4E3, EIF4G3, ELMO1, ELP4, EMB, EML4, ENTPD4, EPB41, EPC1, EPC2, EPS15, ERBIN, ERC1, ERN1, ESYT2, ETNK1, ETS1, EVL, EXOC2, EXOC4, EXOC6B, FAF1, FAM120B, FARS2, FBXL17, FBXL20, FBXL4, FBXO11, FBXO33, FBXW4, FBXW7, FHIT, FKBP5, FLI1, FLNA, FNBP1, FNDC3A, FNDC3B, FOXJ3, FOXK1, FOXN3, FOXO1, FOXP1, FRYL, FTO, FUT8, FYB1, FYN, GAB3, GALNT10, GATAD2B, GBF1, GBP5, GIGYF2, GK5, GLCCI1, GLG1, GLS, GMDS, GNG2, GNPTAB, GOLGA4, GPATCH8, GPCPD1, GPHN, GPRIN3, GRAP2, GSAP, GSK3B, HDAC4, HECA, HELB, HELZ, HERC1, HERC2, HERC3, HERC4, HIPK1, HIPK2, HIVEP2, HIVEP3, HUWE1, IGF1R, IGF2R, IKZF1, IKZF2, IKZF3, IL10RA, IL2RB, IL6ST, IMMP2L, INPP4A, INPP4B, INPP5D, INVS, IQGAP2, ITCH, ITFG1, ITGA4, ITGA6, ITGAL, ITK, ITPKB, ITPR2, JAK1, JAZF1, JMJD1C, KANSL1, KAT2B, KAT6A, KAT6B, KDM3A, KDM4C, KDM5A, KDM6A, KDM7A, KIAA1328, KIFAP3, KLF12, KLF3, KLRF1, KLRG1, KMT2A, KMT2C, KMT2E, LARP4B, LCOR, LCORL, LCP2, LDLRAD4, LEF1, LMBR1, LNPEP, LONP2, LPCAT1, LPP, LRBA, LRCH3, MACF1, MAML2, MAN1A1, MAN1A2, MAN2A1, MAP2K4, MAP2K5, MAP3K4, MAP3K5, MAP4K4, MAP4K5, MAPK1, MAPK8, MAPKAP1, MAPRE2, MARK3, MBD5, MBNL1, MBNL2, MBP, MCM9, MCPH1, MCTP2, MCUB, MDFIC, MECP2, MED13, MED13L, MED27, METTL15, MFSD6, MGAT4A, MGAT5, MKLN1, MLLT10, MLLT3, MNAT1, MON2, MPP7, MRTFA, MSI2, MSL2, MT-ATP8, MT-CO1, MT-ND4L, MT-ND5, MT-ND6, MTR, MTREX, MYBL1, MYCBP2, MYH9, MYO9A, N4BP2L2, NAA16, NAP1L4, NBAS, NCALD, NCAM1, NCK2, NCOA1, NCOA2, NCOA7, NCOR1, NEDD9, NEK7, NELL2, NFAT5, NFATC2, NFATC3, NFKB1, NIBAN1, NIPBL, NKTR, NLRC3, NLRC5, NLRP1, NPC1, NPEPPS, NR2C2, NR3C1, NR3C2, NRF1, NSD3, NSMCE2, NUP153, NUP210, NUP98, OGA, OGT, OPA1, OSBPL3, OXNAD1, P2RY8, PACS1, PAG1, PAM, PAN3, PARP15, PARP4, PARP8, PATJ, PBX3, PCCA, PCED1B, PCGF5, PCM1, PCNX1, PCNX2, PCNX4, PDE3B, PDE4D, PDE7A, PDGFD, PDS5A, PDS5B, PDSS2, PELI2, PHACTR2, PHC3, PHF21A, PHF3, PHIP, PI4KA, PIAS1, PIBF1, PICALM, PIK3C3, PIK3CA, PIK3CD, PIK3R1, PIK3R5, PIP4K2A, PITPNC1, PKN2, PLCB1, PLCL1, PLCL2, PLEKHA1, PLEKHA2, POU2F1, PPM1B, PPM1L, PPP1R12A, PPP1R16B, PPP2R2B, PPP2R5C, PPP3CA, PPP3CC, PPP6R3, PRDM2, PREX1, PRF1, PRKACB, PRKCA, PRKCB, PRKCH, PRKCQ, PRKX, PRMT2, PRRC2B, PRRC2C, PRSS23, PSME4, PSPC1, PTBP2, PTGDR, PTPN12, PTPN4, PTPRA, PTPRC, PTPRJ, PUM1, PUM2, PYHIN1, QTMAN, R3HCC1L, R3HDM1, R3HDM2, RABGAP1L, RAD51B, RALGAPA1, RALGAPA2, RALGAPB, RANBP9, RAP1GAP2, RAP1GDS1, RAPGEF1, RASA1, RASA2, RASA3, RASGRP1, RASSF3, RB1CC1, RBL2, RBM33, RBMS1, RC3H1, RC3H2, RELCH, REPS1, RERE, RESF1, RFTN1, RFX3, RFX7, RHOH, RICTOR, RIPOR2, RNF111, RNF125, RNF144A, RNF19A, RNF213, RNF216, RNF38, RNGTT, RORA, RPS6KA3, RPS6KA5, RPS6KC1, RPTOR, RSF1, RSRP1, RUNX1, RUNX3, S1PR5, SACM1L, SAMD3, SCAF8, SCAPER, SCFD2, SCML4, SEC24B, SEMA4D, SENP6, SENP7, SERINC5, SESN3, SETD2, SETD5, SF3B1, SFI1, SFMBT2, SGMS1, SH3KBP1, SIDT1, SIK3, SKAP1, SLAMF6, SLC16A7, SLC20A1, SLC25A26, SLC30A7, SLC38A1, SLC39A11, SLC4A7, SLC9A9, SLCO3A1, SLFN12L, SLFN5, SLMAP, SMAD2, SMAD3, SMARCA2, SMARCC1, SMCHD1, SMG1, SMG6, SMYD3, SND1, SNRK, SNTB1, SNX13, SNX14, SORL1, SOS1, SP4, SPIDR, SPOCK2, SPON2, SPPL3, SPTAN1, SPTBN1, SRPK2, SRSF11, SSBP2, SSBP3, SSH2, ST3GAL1, ST6GAL1, STAG1, STAG2, STAT4, STAT5B, STIM1, STIM2, STK10, STK38, STK39, STK4, STRN3, STT3B, STX8, STXBP5, SUCLG2, SUMF1, SUN2, SUPT3H, SYNE1, SYNE2, SYNRG, SYTL2, SYTL3, TAB2, TAF3, TAFA1, TAOK3, TASOR, TASOR2, TBC1D22A, TBC1D5, TBCK, TBL1X, TBL1XR1, TBX21, TC2N, TCF12, TENT2, TESPA1, TFDP2, TGFBR1, TGFBR2, TGFBR3, THADA, THEMIS, TMC8, TMCC1, TMEM131, TMEM131L, TMEM181, TMEM245, TMEM63A, TMEM65, TNFAIP3, TNFAIP8, TNIK, TNKS, TNKS2, TNRC6A, TNRC6B, TNRC6C, TOX, TPK1, TPP2, TRANK1, TRAPPC10, TRAPPC9, TRERF1, TRIM33, TRIP12, TRPC4AP, TRPM7, TSHZ2, TTC17, TTC39B, TTC39C, TULP4, TUT4, TXK, TYW1, UBAC2, UBE2H, UBE3C, UBR1, UBR2, UBR3, UBR5, UHRF2, ULK4, UMAD1, USP15, USP24, USP25, USP3, USP34, USP47, USP9X, USP9Y, UTRN, UTY, VAV3, VOPP1, VPS13A, VPS13B, VPS13C, VPS13D, VPS37B, VPS53, VPS8, VTI1A, VWA8, WDPCP, WDR33, WDR7, WDR70, WIPF1, WNK1, WWOX, WWP1, XKR6, XPO6, XPR1, XRN1, XYLT1, YAF2, YES1, YLPM1, ZAP70, ZBTB20, ZBTB25, ZC3HAV1, ZCCHC7, ZDHHC20, ZEB1, ZEB2, ZFAND3, ZHX2, ZMYM2, ZMYND8, ZNF148, ZNF292, ZNF407, ZNF609, ZNF638, ZNF644, ZNF708, ZNF800, ZNF831, ZNRF2, ZZEF1, ZZZ3

Column: mmc6.xlsx-Cluster20-gene
Genes (442): ACAP2, ACSL1, ACTR2, ADA2, ADAR, ADGRE2, AGTRAP, AHNAK, AHR, AIF1, ALDH1A1, ALDH2, ALOX5, ANPEP, ANXA2, ANXA5, AOAH, AP1S2, AP2S1, AP5B1, APLP2, APOBEC3A, APOBR, APOL6, ARAP1, ARHGAP26, ARPC1B, ARPC5, ARRB2, ASAH1, ASGR1, ATG7, ATP6V0B, ATP6V0C, ATP6V0D1, ATP6V1B2, BACH1, BAZ2B, BID, BLVRA, BLVRB, BNIP3L, BRI3, BST1, BST2, C19orf38, C1orf162, C5AR1, C9orf72, CALHM6, CALM2, CAPG, CARD16, CASP1, CAST, CCDC88A, CCR1, CCR2, CD14, CD163, CD1D, CD300E, CD302, CD33, CD36, CD4, CD44, CD68, CD86, CD93, CDA, CEBPB, CEBPD, CFD, CFP, CHN2, CHST15, CIMAP1B, CLEC12A, CLEC4A, CLEC4E, CLEC7A, CMIP, CMPK2, CNPY3, COTL1, CPPED1, CPVL, CREB5, CREG1, CRTAP, CSF1R, CSF3R, CST3, CSTA, CTNNA1, CTSB, CTSD, CTSH, CTSS, CTSZ, CUX1, CYBB, CYFIP1, CYP1B1, CYP27A1, CYRIA, DDX60L, DENND1A, DENND5A, DICER1, DMXL2, DOCK8, DPYD, DPYSL2, DUSP1, DUSP6, DYSF, EHBP1L1, EIF2AK2, EIF4A1, EMILIN2, ENTPD1, EPB41L3, EPSTI1, ETV6, EVI2B, EVI5, F13A1, FBXL5, FCER1G, FCGR1A, FCGR2A, FCGRT, FCN1, FES, FGD4, FGL2, FGR, FKBP15, FKBP1A, FOLR3, FOS, FPR1, FTH1, FTL, FYB1, GAB2, GABARAP, GAPDH, GAS7, GBP1, GCA, GIMAP8, GLIPR1, GLIPR2, GLRX, GLT1D1, GLUL, GNAI2, GNAQ, GNB4, GNS, GPBAR1, GPX1, GRB2, GRINA, GRN, GSTO1, GSTP1, H3-3A, HCK, HERC5, HIF1A, HK3, HLA-DMA, HLA-DMB, HLA-DRA, HLA-DRB1, HNMT, HSBP1, HSPA1A, IER3, IFI16, IFI30, IFI35, IFI44, IFI44L, IFI6, IFIH1, IFIT1, IFIT2, IFIT3, IFITM3, IFNGR2, IGSF6, IL13RA1, IL17RA, IL1RN, IL6R, IQGAP1, IRAK3, IRF7, ISG15, ITGB2, JAK2, JAML, KCNE3, KCTD12, KIAA0930, KIF13A, KLF10, KYNU, LACTB, LAMTOR1, LAMTOR4, LAP3, LCP1, LGALS1, LGALS2, LGALS3, LGALS9, LILRA2, LILRA5, LILRB1, LILRB2, LILRB3, LMO2, LRMDA, LRP1, LRRC25, LRRFIP1, LRRK2, LST1, LTA4H, LTBR, LY6E, LY86, LYN, LYST, LYZ, MACROH2A1, MAFB, MAN2B1, MAP3K3, MARCKS, MCL1, MCTP1, MED13L, MEFV, MEGF9, METTL9, MGAT1, MIS18BP1, MNDA, MPEG1, MS4A6A, MS4A7, MSRB1, MT2A, MX1, MX2, MYD88, MYO1F, NADK, NAGK, NAIP, NAMPT, NCF1, NCF2, NCF4, NCOA4, NFAM1, NFKBIA, NICOL1, NINJ1, NLRP3, NOTCH2, NPC2, NRG1, NUMB, NUP214, OAS1, OAS2, OAS3, OAZ1, OGFRL1, OSCAR, P2RY13, PAK1, PARP14, PARP9, PECAM1, PELI1, PGD, PGLS, PICALM, PID1, PIK3AP1, PILRA, PKM, PLAUR, PLBD1, PLCB1, PLEKHO1, PLSCR1, PLXDC2, PLXNB2, PLXNC1, POU2F2, PPT1, PRAM1, PRELID1, PRKAG2, PRKCD, PSAP, PTAFR, PTPRE, PYCARD, PYGL, QKI, RAB11FIP1, RAB31, RAB32, RAC1, RASSF2, RASSF4, RBM47, RBP7, RETN, RGS2, RHOQ, RIGI, RILPL2, RNASE6, RNASEK, RNF130, RNF149, RNF213, RSAD2, RTN1, RTN3, RXRA, S100A10, S100A11, S100A12, S100A4, S100A6, S100A8, S100A9, SAMD9L, SAMHD1, SAT1, SAT2, SBF2, SCARB2, SCIMP, SCO2, SCPEP1, SDCBP, SECTM1, SERPINA1, SERPINB1, SHTN1, SIGLEC1, SIRPA, SKAP2, SLC11A1, SLC24A4, SLC31A2, SLC43A2, SLC7A7, SLC8A1, SLCO3A1, SMARCD3, SMCO4, SNX10, SNX27, SOD2, SP110, SPI1, SPTLC2, SRGN, STAB1, STAT1, STAT2, STX11, STXBP2, SULF2, SULT1A1, SYK, TALDO1, TBXAS1, TET2, TFEC, TGFBI, THEMIS2, TIMP1, TIMP2, TKT, TLR2, TLR4, TMEM167A, TMEM170B, TMEM176A, TMEM176B, TNFAIP2, TNFRSF1A, TNFRSF1B, TNFSF10, TNFSF13, TNFSF13B, TPP1, TRAPPC5, TREM1, TRIM25, TRPS1, TSPO, TTC7A, TYMP, TYROBP, UBE2D1, UBE2L6, UBE2R2, UBXN11, UNC93B1, USP15, VAMP5, VAMP8, VCAN, VIM, VMP1, VSIR, WARS1, WDFY3, XAF1, YBX3, ZEB2, ZNF106, ZNF385A, ZNF467, ZSWIM6

Column: mmc6.xlsx-Cluster21-Unnamed_0
Genes (174): ACRBP, ADIPOR1, AGPAT1, AKAP19, AKIRIN2, ALOX12, AMD1, ANKRD9, ANO6, APP, ARF1, ARHGAP18, ARHGAP21, ARHGAP6, ASAP2, BCL2L1, BEX3, CA2, CALM3, CAPN1, CARD19, CAVIN2, CCDC92, CD151, CD9, CDKN1A, CDKN2D, CERS2, CLCN3, CLDN5, CLEC1B, CLU, CMTM5, CTDSPL, CTTN, CYB5R3, DAB2, DMTN, DNAJB6, DNM3, DYNLL1, EHD3, EIF2AK1, ELOVL7, EMC3, ENDOD1, ENKUR, ESAM, ETFA, FAXDC2, FERMT3, FHL1, FKBP8, FRMD4B, GADD45A, GAS2L1, GFI1B, GMPR, GNAS, GNAZ, GNG11, GP1BA, GP1BB, GP6, GP9, GSN, GUCY1B1, H1-2, H2AC6, H2AJ, H2BC11, H3C10, HACD4, HAVCR1, ICAM2, ILK, INF2, ITGA2B, ITGB3, ITGB5, KIF2A, LEPROT, LGALSL, LMNA, LTBP1, MAP3K7CL, MAX, MCUR1, MFAP3L, MFSD11, MGAT4B, MGLL, MKRN1, MLH3, MMD, MMRN1, MOB1B, MPIG6B, MTURN, MYL9, MYLK, NDUFAF3, NEXN, NT5C3A, NT5M, OST4, PARVB, PDE5A, PDGFA, PDZK1IP1, PF4, PF4V1, PGRMC1, PLA2G12A, PPBP, PPM1A, PPP3R1, PRDX6, PRKAR2B, PSTPIP2, PTCRA, PTGS1, R3HDM4, RAB11A, RAB1B, RAB27B, RAP2B, RBBP6, RDH11, RIOK3, RNF11, RSU1, RUFY1, SCN1B, SELP, SH3BGRL2, SLC40A1, SMIM3, SMOX, SNAP23, SNCA, SPARC, SPINT2, SSX2IP, STK24, STON2, TACC3, TAL1, TLN1, TMBIM1, TMEM140, TMEM40, TMEM50A, TMEM91, TMSB4X, TPM1, TPM4, TREML1, TRIM58, TSC22D1, TSPAN18, TST, TUBA1C, TUBA4A, TUBB1, UBL4A, VCL, VDAC3, WBP2, WDR1, XPNPEP1, YPEL5, YWHAH, ZNF185

Column: mmc6.xlsx-Cluster21-gene
Genes (272): ABCC3, ACRBP, ACTB, ACTN1, ADIPOR1, AGPAT1, AKAP19, AKIRIN2, ALOX12, AMD1, ANKRD9, ANO6, APP, ARF1, ARHGAP18, ARHGAP21, ARHGAP6, ARPC1B, ARPC5, ASAP1, ASAP2, BCL2L1, BEX3, CA2, CALM3, CAPN1, CAPZA2, CARD19, CAVIN2, CCDC92, CCL5, CCND3, CD151, CD226, CD36, CD68, CD9, CDK2AP1, CDKN1A, CDKN2D, CERS2, CLCN3, CLDN5, CLEC1B, CLIC4, CLU, CMIP, CMTM5, CMTM6, CNST, CORO1C, CTDSPL, CTSA, CTTN, CYB5R3, DAB2, DAPP1, DMTN, DNAJB6, DNM3, DYNLL1, EHD3, EIF2AK1, ELOVL7, EMC3, ENDOD1, ENKUR, ESAM, ETFA, F13A1, FAM110A, FAXDC2, FERMT3, FHL1, FKBP1A, FKBP8, FLNA, FRMD4B, FTH1, GADD45A, GAS2L1, GFI1B, GLUL, GMPR, GNAS, GNAZ, GNG11, GP1BA, GP1BB, GP6, GP9, GPX1, GPX4, GRAP2, GSN, GSTO1, GUCY1B1, H1-2, H2AC6, H2AJ, H2BC11, H3-3A, H3C10, HACD4, HLA-E, ICAM2, ILK, INF2, ITGA2B, ITGB3, ITGB5, ITM2B, KIAA0513, KIF2A, LAMTOR1, LAT, LDLRAP1, LEPROT, LGALSL, LIMS1, LMNA, LTBP1, LYL1, LYZ, MAP3K7CL, MAX, MCUR1, MFAP3L, MFSD1, MGAT4B, MGLL, MKRN1, MLH3, MMD, MMRN1, MOB1B, MPIG6B, MPP1, MTPN, MTURN, MYH9, MYL12A, MYL6, MYL9, MYLK, NAP1L1, NCK2, NCOA4, NDUFAF3, NEXN, NFE2, NRGN, NT5C3A, NT5M, OAZ1, ODC1, OST4, P2RX1, PARVB, PDE5A, PDGFA, PDLIM1, PDZK1IP1, PF4, PF4V1, PGRMC1, PKM, PLA2G12A, PLEK, PLEKHO1, PLXDC2, PPBP, PPM1A, PPP3R1, PRDX6, PRKAR2B, PRKCD, PSTPIP2, PTCRA, PTGS1, PTPN12, PTPN18, PTPRJ, PYGL, R3HDM4, RAB11A, RAB1B, RAB27B, RAB31, RAB32, RAC1, RAP1B, RAP2B, RASGRP2, RBBP6, RBM38, RDH11, RGCC, RGS10, RGS18, RIOK3, RNF11, RSU1, RTN3, RUFY1, S100A12, S100A8, S100A9, SAT1, SAV1, SCN1B, SEC14L1, SELP, SERPINB1, SH3BGRL2, SH3BGRL3, SLC2A3, SLC40A1, SMIM3, SMOX, SNAP23, SNCA, SNN, SOD2, SPARC, SPINT2, SRGN, SSX2IP, STK24, STOM, STON2, STX11, STXBP2, TACC3, TAGLN2, TAL1, TALDO1, TGFB1, THBS1, TIMP1, TLK1, TLN1, TMBIM1, TMEM140, TMEM40, TMEM50A, TMEM91, TMSB4X, TPM1, TPM4, TPST2, TREML1, TRIM58, TSC22D1, TSPAN18, TSPAN33, TST, TUBA1C, TUBA4A, TUBB1, UBL4A, VCAN, VCL, VDAC3, WBP2, WDR1, XPNPEP1, YPEL5, YWHAH, YWHAZ, ZNF185, ZYX
